Source: Rummagene, which extracts columns of genes from supplementary tables. Genes are given as human symbols even where the study used another organism, and not in the table's order.

Genes (8): RPL7A, RPS21, RPL8, RPS3, RPS9, RPL34, RPS15A, RPS28
Column: ijms-25-12031.nxml-Table_1-Ribosomal_Protein_RP

Paper: PMC11593864
